Paper: PMC10362024
Gene lists read by software from the paper's tables and supplementary files (Rummagene). Names were converted to human gene symbols, whatever the organism studied; row order is not kept.

Column: 42003_2023_Article_5105.pdf-11-Unnamed_0
Genes (5): CEBPB, TP73, TP63, TP53, FOS
